Paper: PMC9178253
Gene lists read by software from the paper's tables and supplementary files (Rummagene). Names were converted to human gene symbols, whatever the organism studied; row order is not kept.

Column: fcell-10-905315.nxml--Gene
Caption: 2−ΔCT method, compared to β-actin as a housekeeping gene. Primer sequences are listed in **Table 1**  KiCqStart SYBR® Green primer sequencesCD80HLA-DRCD206CD163IL-6TNFIL-10IL-1ββ-Actin
Genes (6): TNF IL6 CD163 IL10 MRC1 CD80
